Paper: PMC6406766
Gene lists read by software from the paper's tables and supplementary files (Rummagene). Names were converted to human gene symbols, whatever the organism studied; row order is not kept.

Column: cancers-11-00165.nxml--Gene
Caption: for 20 min and cultures were incubated overnight using the primary antibodies listed in **Table 5**  Connexin isotype specific polyclonal rabbit primary antibodies used for immunocyto-/histochemistryGJA1GJA3GJB1GJB2GJB6GJC3
Genes (16): GJA1, GJA3, GJA4, GJB1, GJB2, GJB3, GJB4, GJB5, GJB6, GJB7, GJC1, GJC2, GJC3, GJD2, GJD3, GJD4
